Paper: PMC13799860
Gene lists read by software from the paper's tables and supplementary files (Rummagene). Names were converted to human gene symbols, whatever the organism studied; row order is not kept.

Column: v1.xml-Table_1-Genes
Genes (8): ACSL3, GAPDH, HK2, IL6, LDHA, NNMT, PGAM1, PKM
